Paper: PMC11002879
Source: Rummagene, which extracts columns of genes from supplementary tables. Genes are given as human symbols even where the study used another organism, and not in the table's order.

Column: main.nxml-Table_1-Proteins
Genes (9): APOA4, APOA1, APOC2, APOC1, APOM, APOE, APOA2, APOC3, APOB
